Gene lists read by software from the paper's tables and supplementary files (Rummagene). Names were converted to human gene symbols, whatever the organism studied; row order is not kept.

Genes (18): ANKRD11, TYRP1, SLC24A4, SLC45A2, RALY, BNC2, OCA2, TUBB3, KITLG, PIGU, MAB21L3, HERC2, DEF8, ASIP, SLC24A5, TYR, IRF4, MC1R
Column: 41598_2023_Article_28774.nxml--Locus
Caption: Table **3**  Human SNP analysis of blood cellular DNA drawn from the tropical bed bugsD5MC1RTUBB3SLC45A2KITLGLOC105374875IRF4TYROCA2SLC24A4HERC2PIGULOC105370627TYRP1ANKRD11BNC2SLC24A5ASIPRALYDEF8100.00

Genes (17): TUBB3, MC1R, PIGU, OCA2, HERC2, BNC2, SLC45A2, ASIP, RALY, DEF8, SLC24A4, TYR, TYRP1, ANKRD11, KITLG, SLC24A5, IRF4
Column: 41598_2023_28774_MOESM1_ESM.docx-2-Loci
Caption: in six areas of Penang, Malaysia, where bed bugs infestation had been reported (Table **S1**)  Supplementary Tables

Paper: PMC9883228
